Paper: PMC7661344
Gene lists read by software from the paper's tables and supplementary files (Rummagene). Names were converted to human gene symbols, whatever the organism studied; row order is not kept.

Column: 41417_2019_153_MOESM1_ESM.xlsx-M1-Unnamed_6
Caption: Among these peaks, 57 were common to M1 and M2 (Fig. 2c and Table **S1**)  ChIP-Seq peaks exhibited over 2 folds enrichment in MyoD1 vs. igg (M1) and MyoD1 vs. input (M2) and the common
Genes (173): ACD, AGAP2, AIP, ANKS4B, APBB1, ASPRV1, ATP6V1G2, BCL2L2-PABPN1, BPTF, BRME1, C19orf44, C1orf54, CABP1, CALM2, CAMLG, CCDC190, CCDC73, CCNB2, CCND3, CCNH, CCZ1, CD81, CDHR2, CDT1, CHD2, CHN2, CHRM1, CHRM2, CLEC4D, CREB3L1, CTSO, DAO, DAXX, DEPDC1, DMAC2, DMRTC2, DNAAF1, DNAH12, DNAJC14, DOLK, ERICH4, EYA3, F9, FAM241A, FGF18, FMR1NB, FNDC3B, FOXO4, FTHL17, FUT4, GALNT11, GPATCH8, GPR52, GPR61, GYPA, H2BC3, H2BW2, H3C3, HBB, HBG1, HMCN1, HMGN1, HTR1B, HYCC1, IFFO2, IFNA6, IL15, IMMP2L, JPH2, KLHL10, KRT6C, KRTAP12-2, KRTAP2-3, LAMB4, LIMA1, LRRC71, LTBP1, MAN2A2, MEGF11, MNDA, MRPS5, MUC21, NAXD, NDUFAF1, NUCKS1, NUDT21, OARD1, OGDH, OPA1, OR10K1, OR13F1, OR1L1, OR2L2, OR2M3, OR2M4, OR3A2, OR4D10, OR8G1, OR8G5, P2RX7, P4HTM, PABIR3, PACSIN3, PAIP2, PANK1, PCBD1, PCDHB10, PDE6C, PHLDB2, PIWIL4, POLB, PRMT5, PROB1, PRR7, PRSS37, PRUNE2, PRX, PYDC2, RAB3C, RAB40AL, RAB40C, REP15, RGS16, RGS21, RGS22, RND3, RNF144B, RNFT1, ROM1, RPP25L, RPS6KA5, SACK1E, SAPCD2, SCARF1, SCN2A, SH3GLB1, SLC22A15, SLC25A26, SLC38A1, SLC44A3, SLC5A8, SMIM31, SMIM35, SMIM36, SNX8, SPATS1, SPHK2, SRSF5, STAC, STPG4, STX6, STX8, SYP, TMC1, TMEM167A, TMEM218, TMEM232, TPRA1, TREML2, TRIM42, TSC1, TSPAN13, TSPAN2, TXNRD3, UBE2D2, UBN1, ULK4, USP48, WNK3, YPEL5, ZDHHC17, ZNF263, ZNF334
